Gene lists read by software from the paper's tables and supplementary files (Rummagene). Names were converted to human gene symbols, whatever the organism studied; row order is not kept.

Genes (79): AHRR, SPINK8, CSMD1, SOCS3, ZNF528, TRH, WDR72, DCAF12L1, ZSCAN12, NALF2, TFPI2, NUDC, IHH, HPCA, SFT2D2, TMSB15A, OLFML2A, C1QL3, ROBO1, FRRS1L, EFNB1, SMARCE1, GDF10, HDAC6, MPHOSPH9, SPIC, MLLT6, EIF1AY, RHOV, ABCA7, IRX5, CBLN1, LVRN, DUSP9, RPA3, SHF, RAB33A, ZNF100, GRM4, DUSP5, PNMA3, YBEY, SBF1, GADL1, CTNND2, ASPG, PRPH, TFAP2A, FIGLA, NEMF, TFB1M, PDS5B, DLGAP2, PIK3CB, SLC16A9, HOXD8, UNC79, DYNC2I1, TMEM26, CCDC74B, CDX4, DIP2B, NPB, HSPA13, AMMECR1, IL17D, SLC7A5, ZNF608, L3MBTL1, MED17, CHMP2B, SHC2, COIL, KANSL1L, MIMS2, TECR, CAMKV, CT45A6, WDR90
Column: mmc4.xlsx-LPS_vs_ATP_LPS-UCSC_RefGene_Name

Paper: PMC11342283
